Source: Rummagene, which extracts columns of genes from supplementary tables. Genes are given as human symbols even where the study used another organism, and not in the table's order.

Genes (7): CA2 CA4 GAPDH HOXA7 HOXD10 HOXD4 XPNPEP2
Column: 41598_2021_84564_MOESM1_ESM.docx-0-Gene
Caption: Three FAP-hESC lines were examined in this study: Lis25_FAP**1**  Supplementary Information

Genes (5): CA4 CDX2 FOXA2 POU5F1 SOX17
Column: 41598_2021_84564_MOESM1_ESM.docx-1-Antigen
Caption: Three FAP-hESC lines were examined in this study: Lis25_FAP**1**  Supplementary Information

Paper: PMC7933349
